Gene lists read by software from the paper's tables and supplementary files (Rummagene). Names were converted to human gene symbols, whatever the organism studied; row order is not kept.

Genes (125): ACACA, ACTB, ACTBL2, ACTG1, ACTN1, ALB, ALDOA, ALPP, ANXA5, ART4, ATAD3B, ATP5F1A, ATP5F1B, ATP5PO, CAD, CALML5, CALU, CAPZA2, CCDC87, CCT3, CFL1, CKB, COPA, CPS1, CRYBB1, CRYGS, DDX3X, DHX9, DSG1, DSP, EEF1D, EEF2, EMD, ENO1, FABP5, FARSA, FASN, FSCN1, FZD10, G3BP2, GPS2, HAUS5, HNRNPA2B1, HRNR, HSP90AB1, HSPA1A, HSPA5, HSPA8, HSPA9, HSPB1, HSPD1, JUP, KRT1, KRT10, KRT14, KRT15, KRT16, KRT17, KRT18, KRT2, KRT5, KRT6A, KRT6B, KRT7, KRT79, KRT8, KRT80, KRT84, KRT9, LDHA, LDHB, LIMA1, LMO7, MCCC2, MSN, MYH9, MYL12B, MYO1C, NONO, PABPC1L, PABPN1, PC, PCBP1, PGK1, PKM, PKP1, PKP2, PKP3, PLEC, POLDIP3, PRDX1, PRDX4, RAN, RBM14, RPL4, RPL7, RPL8, RPS11, RPS2, RPS27A, RPS3, RPS4Y2, RPS5, RPSA, RRM1, SFPQ, SLC25A3, SLC25A5, SLC25A6, SPTAN1, SRSF8, TAGLN2, TFRC, TKT, TPM4, TRIM29, TUBA1B, TUBA4A, TUBB, TUBB4B, TUFM, VIM, YLPM1, YWHAG, YWHAH
Column: mmc4.xlsx-Sheet1-gene_name
Caption: Supplementary Table 4

Genes (659): ABCG5, ABHD11, ABHD16B, ACAD11, AGAP6, AGAP9, AGXT, AIMP1, ALKBH3, ALKBH4, ANGPT1, ANKRD10, ANKRD39, ANKRD49, ANKRD55, APOBEC3D, APOC1, APOD, APOLD1, ARL13B, ARL14EP, ARL16, ARL4A, ARMC1, ARMCX5, ARPC3, ASB8, ASF1A, ATAD5, ATF4, ATG9B, ATP5F1E, ATP5MG, ATP5MJ, ATP5MK, ATP5PD, B3GNT5, BAG5, BATF3, BBS10, BDH2, BEX5, BIRC2, BIRC3, BLOC1S4, BNIP3L, BOLA1, BOLA3, BORCS7, BPHL, BRDT, C10orf143, C10orf95, C11orf71, C12orf76, C14orf119, C17orf100, C17orf58, C18orf21, C2orf69, C2orf76, C3orf62, C5orf63, C7orf25, C8orf44-SGK3, C8orf76, C9orf85, CAPS, CARF, CASP4, CASP6, CCDC107, CCDC121, CCDC14, CCDC170, CCDC39, CCDC43, CCDC59, CCNL1, CCNL2, CCNT2, CDADC1, CDC40, CDC7, CDH7, CDK3, CDKN2AIP, CEBPZOS, CEMP1, CENPK, CENPQ, CEP19, CEP57, CHMP1B, CHMP2A, CHMP2B, CHURC1, CIAO1, CIRSR, CISD1, CLEC2D, CLHC1, CNOT2, COA1, COA3, COA5, COA6, COPS9, COX20, CPT2, CRBN, CREBZF, CSAG3, CTRC, CUL5, CWC15, CWC27, DBF4, DDX55, DDX59, DELE1, DENND10, DHFR, DLGAP5, DMAC1, DNAAF10, DNAJC15, DNAJC28, DNAJC4, DNM1L, DPM3, DYNLT3, EBP, ECHDC2, EFHC1, EIF1AX, EIF3E, EIF3I, EIF3K, ELAC1, EPB41L4A, EPM2AIP1, ERV3-1, ESCO1, ETAA1, EXOC1, EXOSC8, EXOSC9, FAHD1, FAM111A, FAM133B, FAM161A, FAM204A, FAM219B, FAM229A, FAM76A, FBXO30, FBXO48, FIGNL1, FILIP1L, FKBP3, FOS, FRA10AC1, FSD2, FUNDC2, GALM, GALNT4, GATAD1, GCHFR, GEMIN6, GEMIN8, GGPS1, GLI4, GNAS, GNB3, GOLGA6L4, GOLGA8B, GOLT1A, GORAB, GPR19, GRB14, GSS, GSTA2, GSTK1, GTF2H1, GTF2H5, H3-3A, HARBI1, HAS2, HAUS3, HAUS7, HDIP1, HEMK1, HES1, HIBCH, HILPDA, HJURP, HMGN3, HMGN5, HNRNPU, HOXA11, HOXA4, HOXA9, HOXB5, HOXB7, HOXC9, HOXD4, HP1BP3, HSD17B7, HSPA2, IDI2, IFT22, IKBIP, IMP3, INO80E, INPP1, ISG20L2, ISY1, ITGB3BP, JRKL, KATNBL1, KBTBD8, KCTD6, KHDC4, KIF14, KIZ, KNOP1, KTI12, KYAT1, KYNU, L1TD1, L3HYPDH, LCMT2, LENG9, LETM2, LGALS2, LGALS3, LIMS1, LIMS3, LIN52, LLPH, LPAR6, LRRC23, LRRC39, LRRFIP1, LSG1, LSM8, LTB4R, LTO1, LUC7L3, LYRM1, LYRM2, LZTFL1, MAP3K13, MASP2, MAT2A, MBD4, MCIDAS, MCMDC2, MCTS1, MED11, MED6, MED7, METAP1D, METTL18, MFSD8, MIEN1, MINDY3, MIS12, MIS18BP1, MIX23, MMP19, MOAP1, MOCS3, MOK, MORN4, MPHOSPH10, MRNIP, MRPL1, MRPL23, MRPL27, MRPL33, MRPL36, MRPL48, MRPL50, MRPL52, MRPL57, MRPL58, MRPS17, MRPS25, MRPS31, MRPS9, MSANTD2, MSANTD3, MT1A, MT1G, MTERF1, MTERF2, MTIF2, MTIF3, MTRF1L, MYL6B, N4BP2L2, NAA16, NABP1, NABP2, NCBP2AS2, NDUFA2, NDUFA5, NDUFAF2, NDUFAF4, NDUFB3, NDUFS4, NEDD1, NEK2, NIFK, NME6, NPIPB15, NRG4, NSA2, NSMCE3, NSRP1, NSUN6, NUDT13, NUDT2, ODF2L, ODR4, OFD1, OR51B5, ORMDL1, OXLD1, OXSM, P2RX1, PA2G4, PABPC4L, PAGE4, PAH, PAK1IP1, PARS2, PCMTD1, PDCD10, PDCD5, PDP1, PDZD11, PDZK1IP1, PEBP1, PFDN5, PGBD1, PGBD2, PGBD4, PHF11, PHLDB3, PIGBOS1, PILRB, PIN4, PINX1, PIR, PLA2G12A, PLAG1, PLCXD2, PLGLB1, PLGLB2, PLIN2, PLIN3, PLPBP, PLPP6, PMAIP1, PNISR, PNMA1, POC1B-GALNT4, POC5, POLD3, POLG2, POLM, POLR3G, POP1, POP5, PPCS, PPFIA4, PPM1K, PPM1M, PPP1R3D, PPP1R3E, PPP2R3A, PPP2R3C, PRIM1, PRKCG, PRPF18, PRPF38B, PSMA6, PSMD14, PSMG3, PTBP2, PTGR2, PTTG1, PUS3, PVRIG, PWP1, PWWP2A, PYROXD1, QRSL1, RAB29, RAB33B, RAB9A, RAB9B, RAD52, RANBP6, RARB, RBM12B, RBM34, RBMXL1, RDH11, RDH5, RECQL, REDIC1, RFC2, RFXAP, RGS10, RGS2, RIOK1, RIOK3, RMDN1, RNASEH2B, RNF170, RNF207, RNPC3, RPL12, RPL13, RPL14, RPL21, RPL22L1, RPL23, RPL32, RPL34, RPL36, RPL36A, RPL36AL, RPL6, RPS26, RPS27L, RPS6, RPS7, RPS8, RPSA2, RPUSD4, RSL1D1, RSPO3, RWDD1, S100A10, S100A13, SAT1, SAT2, SCAND3, SEC61G, SERPINB6, SFR1, SGO2, SLA2, SLC25A14, SLC25A37, SLC44A5, SLC51B, SMC4, SMIM10, SMIM10L1, SMIM11, SMIM19, SMIM20, SMIM26, SMIM30, SMLR1, SNRPB2, SNRPC, SNX24, SOCS4, SPA17, SPART, SPIN3, SPOP, SRA1, SRARP, SREK1, SRSF10, SRSF12, SSTR2, STK17B, STK33, STRIP2, STX16, SUCLG1, SULT2A1, SVIP, TAF11, TAF7, TATDN3, TBCC, TCEAL1, TCIM, TERF2IP, TEX30, THAP5, THAP6, THAP9, THOC7, THUMPD1, THUMPD2, THUMPD3, TIA1, TIGD1, TIGD7, TIMM8B, TIPIN, TMA7, TMEM139, TMEM14B, TMEM14C, TMEM161B, TMEM186, TMEM205, TMEM223, TMEM52, TMEM80, TMSB10, TOPORS, TPPP3, TPRKB, TRAF5, TRAPPC2, TRIAP1, TRIB2, TRIM17, TRIM52, TRIML2, TRMT10C, TRMT13, TRMT5, TRNT1, TRPT1, TSTD3P, TTC14, TTK, TTLL3, TUBD1, TXN, TYW2, TYW3, TYW5, UBE2C, UBE2G2, UFM1, UQCC4, UQCC6, USP16, UTP11, UTP23, VAMP1, VAMP8, VCF2, VDAC3, VMP1, VPS36, VPS9D1, WDCP, WDR53, WDR5B, WSB1, XAF1, XRCC2, XRCC4, YEATS4, YIPF5, YJU2B, YWHAB, ZBED11, ZBED5, ZBED8, ZBTB1, ZBTB11, ZBTB14, ZBTB26, ZBTB35, ZBTB43, ZBTB49, ZCCHC9, ZCRB1, ZDHHC23, ZFAND2A, ZFP90, ZFY, ZKSCAN4, ZMYM6, ZNF10, ZNF117, ZNF136, ZNF155, ZNF165, ZNF181, ZNF182, ZNF195, ZNF200, ZNF215, ZNF22, ZNF222, ZNF224, ZNF226, ZNF233, ZNF248, ZNF256, ZNF260, ZNF280D, ZNF300, ZNF304, ZNF32, ZNF322, ZNF331, ZNF334, ZNF337, ZNF382, ZNF416, ZNF419, ZNF44, ZNF441, ZNF449, ZNF461, ZNF485, ZNF500, ZNF502, ZNF510, ZNF518A, ZNF519, ZNF547, ZNF550, ZNF558, ZNF567, ZNF572, ZNF589, ZNF594, ZNF600, ZNF620, ZNF625, ZNF654, ZNF682, ZNF684, ZNF688, ZNF738, ZNF75A, ZNF766, ZNF773, ZNF776, ZNF816-ZNF321P, ZNF830, ZNF879, ZNF93, ZNHIT2, ZNHIT3, ZRANB2, ZSCAN12, ZSCAN16, ZSCAN9
Column: mmc5.xlsx-Sheet1-Lists_of_RNAs_enriched_with_PABPN1_antibody_identified_by_RIP-seq
Caption: Supplementary Table 5

Genes (159): ABAT, ABHD6, ACAD10, ACAT2, AGR2, AGT, AK4, AKR1B10, AKR1C1, AKR1C2, AKR1C3, ALCAM, ALDH4A1, ANKRD40, ANO10, APOA2, APPL2, ARHGEF10, ARL1, ASMTL, ATP11A, BHMT, BLVRA, C8orf33, CCND1, CD74, CDCA3, CDKN2A, CES1, CHCHD4, CHMP3, CHST13, CKAP4, CKMT2, CLU, CORO2A, CPVL, CRYM, CTSB, CTSD, DCAF8, DDAH1, DPEP1, EEF1A2, EIF4A2, ENDOG, ENO2, ENO3, EPS8L1, EPS8L3, ERAP1, EXOC6B, FAM114A1, FAM151A, FAM169A, FBXO2, FKBP10, FLRT3, FSTL1, GAA, GALNT6, GGCX, GGH, GINS1, GLB1, GNAI1, GNB4, GOPC, GUSB, HEXB, HIP1, HMGCS1, HOXD13, HSPA12A, HSPA2, IDH2, IFRD2, ITPR3, KCTD5, KCTD9, KDM5C, LAD1, LGALS3, LIMD2, LMCD1, MAN2B1, MAP1B, MCRIP2, MECP2, MIS18BP1, MMACHC, MPP7, MRM2, MUC13, MYH14, MYL3, MYL9, MYO6, MYORG, NBAS, NMT2, NNMT, OTUD5, OTULINL, P3H3, PBXIP1, PCCA, PCCB, PDK3, PEG10, PKP4, PLA2G12B, PLBD2, PLP1, PPL, PPOX, PPT1, PRCP, PRKCA, PRKCG, PROCR, PTP4A1, RABEPK, RAD18, RAD51C, RBP2, RFK, RLIG1, SARM1, SCAP, SCLY, SCYL3, SELENBP1, SERPINA1, SERPINA5, SERPINB9, SLC25A25, SLC4A7, SMPDL3B, STEAP1, STIM1, TAOK2, TIMM17A, TPM1, TPP1, TPPP3, TTC5, UBE2S, UGT8, UTRN, WFS1, WNT5B, XPNPEP1, XRCC3, YBX3, YIF1B, ZAP70, ZC3HAV1L, ZNF574
Column: mmc9.xlsx-Sheet1-Gene_name
Caption: Supplementary Table 9

Paper: PMC10520360
